Paper: PMC12131630
Source: Rummagene, which extracts columns of genes from supplementary tables. Genes are given as human symbols even where the study used another organism, and not in the table's order.

Column: 13287_2025_4407_MOESM2_ESM.docx-0-Antibody
Genes (6): PECAM1, IL6, IL10, RUNX2, GAPDH, BGLAP
